Paper: PMC7223038
Source: Rummagene, which extracts columns of genes from supplementary tables. Genes are given as human symbols even where the study used another organism, and not in the table's order.

Column: 11051_2019_Article_4720.nxml--Particle_name
Caption: cargo. We therefore investigated the uptake of a series of mesoporous silica particles (Table **2**)  The diameter of the mesoporous silica nanoparticles was assessed using CPS disc centrifuge. Data shows mean ± standard deviationSP1SP2SP3SP4LP1LP2LP3
Genes (6): SP4, SP3, SP1, RPLP1, RPLP2, SP2
